Gene lists read by software from the paper's tables and supplementary files (Rummagene). Names were converted to human gene symbols, whatever the organism studied; row order is not kept.

Genes (13): HNF1B, KCNJ11, KCNQ1, NOTCH2, THADA, WFS1, HHEX, PPARG, ADAMTS9, FTO, CDKAL1, JAZF1, IGF2BP2
Column: v1.xml-Table_1-Gene

Genes (8): TCF7L2, PROX1, MTNR1B, SLC30A8, GCKR, ADCY5, ADRA2A, GCK
Column: v1.xml-Table_2-Gene

Genes (7): CRY2, FADS1, G6PC2, C2CD4B, GLIS3, SLC2A2, MADD
Column: v1.xml-Table_3-Gene

Paper: PMC2953639
